Paper: PMC5325439
Gene lists read by software from the paper's tables and supplementary files (Rummagene). Names were converted to human gene symbols, whatever the organism studied; row order is not kept.

Column: oncotarget-07-64244-s002.docx-0-Gene_Symbol; oncotarget-07-64244-s002.docx-0-Ensembl
Caption: Table 1. A list of 39 key genes regulated by LASP1 is found in **Supplementary Table S1**
Genes (39): SLC2A12 FOS BCL3 PDE7B C11orf96 GPR180 PTGES MCC TMT1A PDZD2 MBNL1 ZNF582 MFSD8 PAQR8 PBX1 ABCC6 ALDOC EIF4EBP2 PEAR1 VCAN ZNF138 IFITM2 KLF9 MMP3 SPAG4 SLC22A15 NR4A2 EYA3 TFB1M CDK6 MMP1 LASP1 TENT5A IFITM1 BLOC1S2 GBP2 SCP2 SEMA3C TMEM236

Column: oncotarget-07-64244-s003.docx-0-Gene_symbol
Caption: revealed significant lower c-Fos mRNA levels in tumor samples with low LASP1 expression (p<0.001, **Supplementary Table S2**)
Genes (57): PDZD2 SCP2 EYA3 MMP10 MMP21 PTGES LASP1 KLF9 MMP2 IFITM2 FOS TENT5A MMP13 ZNF582 MMP7 IFITM1 PEAR1 SPAG4 ZNF138 MCC ALDOC MMP8 MBNL1 MMP19 MMP20 MMP11 MMP25 MMP3 MMP1 MMP9 GBP2 PDE7B MMP16 MMP26 SEMA3C TMT1A TFB1M MMP17 ABCC6 BLOC1S2 GPR180 MMP14 MMP12 SLC22A15 VCAN MFSD8 MMP28 PBX1 BCL3 CDK6 SLC2A12 MMP27 NR4A2 MMP24 PAQR8 EIF4EBP2 MMP15

Column: oncotarget-07-64244.nxml--Gene_symbol
Caption: In a second step we analyzed whether loss of LASP**1**  Changes in matrix metalloproteinase gene expression upon LASP1 knockdown in MDA-MB-231 cellsLASP1MMP1MMP3MMP9*MMP2MMP7MMP12MMP13MMP14MMP19TIMP2
Genes (11): MMP7 MMP13 MMP14 MMP12 MMP3 TIMP2 MMP19 MMP2 LASP1 MMP9 MMP1
